Paper: PMC9424215
Source: Rummagene, which extracts columns of genes from supplementary tables. Genes are given as human symbols even where the study used another organism, and not in the table's order.

Column: 43856_2022_163_MOESM5_ESM.pdf-0-Unnamed_0
Caption: and 95% CI in Vigil treated patients only (n = 47). This analysis identified **1**  Supplementary Information
Genes (13): CCL13 GZMB IL2RA ADORA2A FAM124B CD79B PDCD1 STAT4 MRC1 LAG3 ICOS PFKFB3 ENTPD1
